Source: Rummagene, which extracts columns of genes from supplementary tables. Genes are given as human symbols even where the study used another organism, and not in the table's order.

Genes (9): APC, CDKN2A, CTNNB1, KRAS, MYC, NRAS, PIK3CA, PTEN, TP53
Column: 432_2022_Article_4165.nxml--Alteration
Caption: the most frequent were TMB low (61.1%), KRAS (37.8%) and TP53 (33.5%) (see Table **4**)  Not actionable alterationsTMB LOWKRASTP53PIK3CAMYCARID1A/2CDKN2ANRASSMAD 4APCCTNNB1BRAF (non V600E)PTEN

Paper: PMC9261163
